Gene lists read by software from the paper's tables and supplementary files (Rummagene). Names were converted to human gene symbols, whatever the organism studied; row order is not kept.

Genes (5): CFTR, DNMT3B, KLF4, PRR5L, TET1
Column: 42003_2022_4152_MOESM3_ESM.xlsx-Fig3-Unnamed_0; 42003_2022_4152_MOESM3_ESM.xlsx-Fig3-Unnamed_12
Caption: Subsequently, we constructed PAM-expanded CBEs by fusing hA3A-Y**1**  Supplementary Data 1

Paper: PMC9630288
